Source: Rummagene, which extracts columns of genes from supplementary tables. Genes are given as human symbols even where the study used another organism, and not in the table's order.

Genes (6): LEPR OLR1 OR6K3 SPTA1 UCP2 VWF
Column: 12967_2015_542_MOESM6_ESM.doc-0-Gene

Genes (7): EREG OLR1 OR10Z1 OR6K3 SPTA1 UCP2 VWF
Column: 12967_2015_Article_542.pdf-4-Gene

Paper: PMC4457985
